Paper: PMC6657420 (part 4 of 7)
Gene lists read by software from the paper's tables and supplementary files (Rummagene). Names were converted to human gene symbols, whatever the organism studied; row order is not kept.

Column: Table_1.xlsx-LUSC_mut-Gene
Genes (681): TRPC5, NOTCH2, MYH15, MUC17, BRINP2, SALL3, GRID1, TEX15, ASXL1, MUC2, KIAA1549, PNLIPRP3, BLTP1, PDZRN4, FCRL5, DNAH2, ACAN, EGFLAM, CCDC141, LTBP2, SACS, ENAM, TAF1L, DCC, EFCAB6, MYOCD, GABRB3, DNAH5, DNAH11, GUCY1A2, ADCY8, WNK1, MYPN, NSD3, XIRP2, RTTN, CRB1, PRKD1, UGT3A2, EYS, POLQ, CDH2, KCNJ3, PCDHB12, DIDO1, NBEA, RFX6, DNAH10, C6, PARD3B, DPP10, DICER1, CNTN5, ANO4, RIMS2, ZNF33A, PCDH11X, ADAMTS12, ZDBF2, ADAMTS9, GPC5, REG1B, OR5D18, NOD2, FAT4, ZIC1, PNLIP, ATP10A, LRRK2, LRRC7, RELN, KCNA4, NES, COL5A3, MASP1, USP34, DCAF4L2, AHNAK2, MYO16, POTEE, ADAM18, STK31, UNC79, ZGRF1, TG, ARHGAP35, NLGN1, NCOA2, DPPA4, COL12A1, NID2, ZEB1, COL19A1, GRM7, PTPRO, BDP1, ITPRID1, NLRP13, SYNE2, EPHB1, NCKAP5, ALPK2, RTN1, EPB41L3, NPAP1, CACNA1C, ABCA1, TENM1, CCDC39, APOB, FAT2, TNN, MDGA2, SLC44A5, RP1, MYH2, LRRTM4, TRIM58, FRMPD2, CTNNA2, IGF2R, RALGAPA2, BOD1L1, CDH7, SLITRK3, LEPR, FRAS1, SETX, ZNF423, TNNI3K, PLCH1, LTBP1, SPATA31H1, OR9G9, DMD, EPHA3, KEAP1, TPO, KCNH8, DLGAP2, HIVEP1, THADA, KIF5A, SPTBN4, RYR1, CNTNAP5, MYO18B, CSMD3, DOCK4, TMPRSS15, ABCA9, PPFIA1, FLG, PKHD1L1, PCDH15, SPATA31D1, TECTA, ERICH3, OR2L13, ANKS1B, LCT, STAB2, CENPE, ATP13A4, COL2A1, PRIM2, COLEC12, EPRS1, PCDH7, NRAP, ADGRV1, PIK3CA, ESRRG, BPIFB4, RUNX1T1, FLNA, HECTD4, OR2G6, OR8J3, FBXW7, KCNN2, KIAA1210, LPA, ADAMTS18, DOCK11, TSHZ3, IMPG2, VWA3B, PHACTR3, LAMA3, OR51B2, ZAN, ADGRB1, THEMIS, PCDHB8, WDR17, NRK, CRACD, RANBP2, COL7A1, FMN2, ZEB2, NEB, KCNT2, HUWE1, DCHS2, ZNF804B, CPS1, GP2, ATAD2, RP1L1, MUC5B, TLN2, GABRA2, DYNC1H1, GALNT17, CNTNAP4, CDH23, TRPV5, DCAF12L1, OR2M2, GRM5, POTEA, HCN1, PDE1C, OR10G8, ADAMTS20, OR5T1, MYH8, RB1, ENPEP, GRID2, FBN1, SIM1, LRFN5, PREX1, FBN3, MUC4, TRIP12, GRM8, ZNF536, DOCK2, TENM3, LRP2, MDN1, ASTN1, CALCR, PXDN, ANKRD50, PCDH17, TKTL2, MS4A14, TMEM132D, REG3A, PREX2, NLRP3, TTN, AKAP6, ADAMTS19, CTNNA3, HERC1, FAM135B, POTEF, ITGA8, TRIOBP, NCAM2, SLITRK5, PTPRB, SETBP1, FREM2, ZNF560, OR2T4, VPS13D, DSCAML1, EPHA6, LAMA1, RGS7, COL3A1, DOCK10, PDE11A, NRXN2, NRXN1, UNC5D, TNR, AKAP13, SPATA31E1, PCLO, OR5L2, ADGRE1, VWF, CTNND2, OR4C6, MXRA5, MAGI2, HERC2, SCN5A, NIN, MCF2L2, PRG4, SCN3A, COL24A1, APBA2, MTNR1B, AKAP9, SPEG, SLC8A1, SORCS1, F8, ZFHX4, HYDIN, ANKRD26, FAM47A, CYP11B1, SPTA1, HMCN1, OR2T33, SPG11, NALCN, OR4M1, CTTNBP2, ABCC12, HEPH, NLRP12, PCDHB10, ABCB1, MYH6, PDGFRA, DCHS1, LRP1, NAV2, HDAC9, FSCB, PKD1, MKI67, ADAM2, ADGRL4, THSD7A, RNF213, PRKN, NLRP5, CDH9, FLT1, HECW1, CNTNAP2, IQGAP3, BRCA2, HEATR5B, PIKFYVE, ZNF804A, KIRREL2, DMBT1, ACSM2B, SRCAP, ASTN2, SPHKAP, COL11A1, CNGB3, NUP210L, MROH2B, VPS13B, GPR158, COL4A1, CNKSR2, CACNA1I, MUC6, TLR4, PAPPA2, SPAG17, ADCY2, ITIH6, SCN7A, MTUS2, CDKN2A, RYR3, BRCA1, KALRN, HIVEP3, DROSHA, OTOF, KCNH1, PTPRT, KDR, TDRD5, TRRAP, KIF2B, CFAP65, SCN2A, ANO5, NCAN, GRIN2A, COL11A2, PRUNE2, NAV3, PDYN, BIRC6, TRDN, COL5A2, SRRM2, COL22A1, MACF1, WDR72, RYR2, FOLH1, CAD, NFE2L2, FBN2, ALMS1, OCA2, BCLAF1, FREM1, GABRG3, CACNA1A, ARID1A, DGKI, SGIP1, CFAP61, TENM4, TPTE, KLHL1, CREBBP, CLSTN2, BAZ2B, ZNF831, UNC13C, ATP8A2, TNIK, GOLGA3, ABCD2, PCDHGB2, TRHDE, GFRAL, PIK3CG, TBX18, MED12L, MYH1, FYB1, LRRC4C, OR11L1, OR4A15, MAGEC3, TTC21B, HSPG2, KIF1B, HECW2, PLCL1, ZNF236, SVEP1, CHD7, KMT2C, NLRP8, TET1, MUC16, SLC17A8, THBS2, OR5B12, CUL3, GRIK3, EVC2, RIMS1, ROS1, GRM1, RTL9, OR2G3, SLC13A1, MORC1, SORCS3, PLCE1, MCF2, SLIT2, FRY, AMPH, PTPRD, ZNF99, CDH20, PEG3, ASCC3, OR4N2, AOX1, UTRN, NHS, ADAMTS16, MYOM1, PYHIN1, SLC4A10, FER1L6, FIGN, DSEL, MYH4, ANO3, MYH9, ABCA13, RPAP1, HRNR, FLNC, PLXNA4, F13B, PRDM9, ABCB5, SCN4A, PXDNL, CCDC170, CSMD1, TIAM1, ATF7IP, PCDH10, FSHR, PRKDC, ATP8B4, FAT1, MAGEC1, BCHE, ADGRB3, CACNA1E, PDE4DIP, ATG2B, COL1A1, KMT2D, HGF, ADAMTS3, LRP1B, FAT3, SCN1A, CDH12, UBR5, MMP16, GRM3, IMPG1, SLC39A12, PZP, MYH7, TPR, ERBB4, TMEM131, LAMA2, ZBBX, NSD1, DYSF, PEX5L, GOLGB1, COL6A3, NELL1, DNAH3, ZNF208, BRINP3, TRPS1, VPS13A, TNXB, MYCBP2, VCAN, CADPS2, KCNH7, CDH10, CFHR4, MYT1L, LRBA, GABRG1, MYO3A, SCN11A, FAM47C, FLRT2, CORIN, PLXNA1, ADGRG4, TAF1, NOTCH1, SOS1, FSTL5, CCNB3, CSMD2, PPP1R3A, F5, COL15A1, CNTN6, PPFIA2, PCDHB7, TRPM6, ITPR2, NCKAP1L, ATP10D, EPHA5, REG1A, LAMA4, PDZD2, NLRP14, GRIN2B, UNC13A, PATJ, SI, ZNF521, ANKRD30A, NLRP4, CACNA2D1, PKHD1, COL9A1, PCNX1, ASPM, SLC24A4, CUX1, STON1-GTF2A1L, FLG2, SALL1, ZNF479, DLG2, CNTN1, ZFHX3, PCNT, SLCO1B1, KCND2, BRWD3, NNT, DPP6, ANK2, USP29, SCN10A, POTEG, ADGRL3, TMEM132B, SLX4, NLGN4X, XDH, CDH8, ATP10B, ZNF91, DNAH9, BPTF, COL1A2, CEP192, FN1, TNC, NF1, CEP135, OR8H2, ABCA4, COL4A2, ANK3, ATRX, C7, COL6A6, SYNE1, AXDND1, SIPA1L2, OR4S2, LYST, OR4M2, AHNAK, CACNA1F, CASR, TRPA1, GREB1, SLCO1B3, CUBN, SEZ6L, CD163, NOS1, AMER3, MAGEE1, THSD7B, OR6F1, PTCHD4, USH2A, CR2, OR14A16, CDH18, TP53, GALNT13, CEP350, DST, OBSCN, DNAH8, PTEN, ZNF676, DNAH7, NDST4, SELP, LILRA2, ASXL3, LARGE1, MBD5, PLEC, SFMBT2, DACH2

Column: Table_1.xlsx-LUSC_amp-Gene
Genes (620): WASHC5, POFUT1, COPS7A, NADK2, TMEM230, NDUFA9, TSEN15, CCT4, SDHAF3, TIMMDC1, ATP6V1A, HUS1, TP63, AP3M2, SNRPD3, EID2, STK38L, FERMT1, CTNNBL1, ASTE1, WDR70, TOMM34, LSG1, ZNF507, HOOK3, ANP32E, ABHD12, CCDC107, VIRMA, DPM1, ASCC2, LTO1, NUDCD1, TARS1, ARFGAP1, PARP1, MTERF3, OTUD6B, SNX13, KHDC4, ENTPD6, YWHAZ, DLG1, PROSER3, AMACR, TIMM50, ADSL, METTL13, ERGIC2, DSN1, PXYLP1, OTX1, TTC39C, SMU1, DHX35, GEN1, PCCB, NCK1, POLQ, SYPL1, SMIM19, HM13, SLC49A4, TBCCD1, APTX, CPNE1, RPRD1B, NDUFAF6, COPA, DUS4L, MTG2, ATAD2, ODR4, CIP2A, POLR2I, FKBP15, EIF5A2, FBXO45, ZNF566, KRIT1, NDUFB9, C19orf47, DDHD2, FASTKD3, FH, EPHB3, LTAP1, CBY1, CEP63, CCT5, MTMR3, MSL2, C2orf42, PEX13, DBF4, CYRIB, ZNF565, BPNT2, MED30, ZXDC, DNAJA1, SCFD2, ZNRF3, COX6B1, RAE1, FIGNL1, RICTOR, TMEM41A, ENY2, KLHL42, TSNAX, ARPC1A, GGPS1, ZNF780A, PLD1, EXO1, RAB3GAP2, SNRPE, POP1, RMP64, SIPA1L3, UBE2R2, TP53RK, PLEKHA2, MAPRE1, TMEM165, LIN9, VPS54, AHCTF1, NIPSNAP2, SUPT5H, MTA3, DDX11, LDHB, AP1S1, MDH1, LANCL2, M6PR, POP7, PNO1, RNF170, SLX4IP, XXYLT1, TOMM70, IGF2BP2, ZNF622, TRPC4AP, ACAP2, DNAJC13, BCL11A, PSMG3, TOPBP1, IFT80, RPL37, AP2M1, MIX23, USP34, RPL39L, KCNMB3, POLR2F, PLEKHG6, PDCD10, DNAH14, GAPDH, HAUS5, PEX5, MRPS28, CMAS, ZBTB35, MRPS14, SDE2, BDH1, PIK3R4, RPP25L, KIAA1671, WDPCP, STRAP, SLC25A13, GPATCH1, USP46, THOC5, TM9SF4, UBAP2, PYCR3, CACYBP, PIGM, PI4KB, GON4L, SPIDR, ADIPOR2, MED10, RAP2B, C5orf22, PUF60, AEBP2, MRPL13, BRF2, HIBADH, MRPS30, DDTL, AP5S1, TBL1XR1, ZNF383, VRK2, ITCH, COPB2, RPS19BP1, FYTTD1, GET4, EIF3K, NMD3, UBXN7, NSUN3, DHFR2, PLEKHA8, COG5, SMG7, PLEKHA5, SIRT2, SMC4, PSME4, SLC41A3, RTL10, ANKRD54, ATP1B3, IGHMBP2, FAM91A1, CHCHD2, U2SURP, MRPL3, UNC13B, ZNF567, ATP13A3, AKT2, MED29, DYRK1B, PPP2R3A, TRA2B, PCYT1A, LSM14B, OXCT1, CSNK2A1, ACTRT3, EIF2S2, PCBP1, DRG1, SLC25A36, SPATA2, MTIF2, POLB, SMCHD1, PIGU, VPS45, EGLN2, HLTF, LSM14A, HNRNPA3, EIF3H, ACO1, RIOX2, ATP6V1C1, NAXE, BAIAP2L1, FNTA, PLPP5, OPA1, GMCL1, NUF2, BID, TESK1, POP4, LETM2, CSNK1E, BRAT1, PPP6R3, ATP6V1E2, DIPK2A, IMPA1, AHCY, NDUFAF5, PABPC1, STK35, DHX36, METTL18, AP1B1, EGFR, EXOC1, KLHL7, MTX1, ANKMY2, CPNE3, MGME1, EMG1, TOP3B, OSBPL2, CENPL, CBFA2T2, ERLIN2, BAG1, CEP19, MANBAL, ATP5MF, ATP6V1E1, GTF2E1, PRKRIP1, FADD, POLR1F, XRN2, FANCL, PEX26, DAP3, CHIC2, GK5, MTDH, PSMC4, CKS1B, NUP155, RNF2, TRAPPC8, SRPK2, GOLPH3, SACK1F, FIP1L1, COMMD2, GZF1, TERF1, VPS16, ANAPC13, ASH2L, SEC61G, PHF20L1, ACAD9, FETUB, PPP1R35, EIF4EBP1, DHX9, RINT1, UBE2V1, ADNP, CEP250, ACBD6, ORC5, PHF3, MCM4, DNAJB11, TMEM147, MAGOHB, HDHD5, SHOX2, FAM133B, CDCA3, ZNF639, HPS3, VPS8, ASNS, DSCC1, QTRT2, CLK2, ETAA1, KRAS, IKBKB, GPR87, MRPL21, TGS1, EXOSC4, TAB1, MFN1, SPINT2, CTTN, MAVS, CLOCK, NOA1, RIGI, NFS1, XRN1, TASP1, CHCHD6, CRNKL1, NFX1, PUS7, RNF7, PIGC, ARFGEF1, UBE2W, ARMC8, TRIP13, C1orf56, ECT2, PRKCI, MSH6, EIF3D, GLI4, AVL9, ADISSP, CRIPT, ADAM9, RAB7A, MRPL9, RABL3, STAG1, RNF138, PIGF, RTCB, RAB2A, DNTTIP1, NIT2, GPI, GRHPR, TMEM267, ARMC10, MPHOSPH10, RAB1A, ASB3, WDR62, ADSS2, ACTL6A, FIRRM, EMC2, F11R, E2F6, LBR, SINHCAF, ARL13B, DNM1L, EIF4A2, BET1, E2F1, KREMEN1, ALKBH4, AFTPH, BORCS5, CLPTM1L, UQCRFS1, OTULIN, SMIM26, CCDC91, PDCD2L, UTP25, FASTKD5, UMPS, MALSU1, ZNF181, AAR2, MSTO1, ATP11B, PFDN4, HPS4, TMEM17, RAD52, DNMT3B, COP1, VDAC3, PHC3, TMCO1, THAP1, CLTA, CLDND1, COQ8B, LRPPRC, ADRM1, EIF4ENIF1, YBX3, DNAJC2, MISO1, NOL12, TFRC, ATR, CCDC14, MICAL3, GSK3B, ZNF780B, EIF2A, ATRN, C19orf12, DBR1, ITPA, GMEB2, SLC33A1, AZIN1, STAU2, TFG, MKKS, RUSC1, ECH1, SKP2, NCOA6, NDUFB4, SRP72, LAPTM4B, INTS13, ZNF146, DCAF13, HAX1, TMCC1, NUDT19, AGO2, ENSA, PPP1R2, CMSS1, CCDC117, TPD52, SUB1, MTMR12, ABCF3, DPY19L4, IGSF11, ZNF875, RBBP5, RBL1, GINS4, NMNAT3, CLCN2, LSR, HEATR1, TTI1, ABHD10, ABCC5, TRIO, ANKEF1, ANKRD27, ELOC, ACTR5, DLD, EPCAM, KAT6A, CHTOP, FAAP24, TM2D2, ICE1, KPNA4, RRS1, ALKBH6, MPC2, NSFL1C, MAPK1, GORAB, EIF6, DCUN1D4, PRKAA1, DDX1, PES1, FANCG, JAG1, CEBPG, HGH1, ATG3, PTK2, NVL, RIMOC1, FAM219A, POLR2K, DDX47, WBP11, EHHADH, FAM20B, RPN2, MTERF1, PRDX6, RNF168, FBXO11, RAD51AP1, YTHDF3, SNX4, TIPRL, CCT6A, MIF, RHNO1, TPX2, FDPS, URI1, PTPRA, NAPB, GPAT4, CHRAC1, CCT3, RSRC1, GFM1, GID8, CEP97, B4GALT1, PIK3CA, GOLIM4, DERA, PSMF1, RALGAPB, ANKIB1, TRIP6, ZCCHC7, B4GALT4, PRR14L, MRPS12, ESRP1, MAGEF1, DDX27, C8orf76, GMPS, AASDH, B4GALT3, ZNF260, GSS, GOLGA7, DAP, TAF4B, B3GNT5, COX6C, SF3B4, ARMC1, NOL6, ATP6V1H, PDRG1, ARFGEF2, RBM48, ACOT8, SEC22A, PSMD8, CDK5RAP1, NIPBL, BAG4, DNAJC19, SOX2

Column: Table_1.xlsx-LUSC_del-Gene
Genes (284): RNF145, SLC46A3, RAB28, STK24, ADD1, PITPNA, POFUT3, BOD1L1, MOCS2, SMARCA5, R3HCC1, JAK2, CTSO, AKAP11, CGGBP1, QDPR, FBXW7, CLN8, PI4K2B, DCTN4, CCNG1, ATP6V0E1, CCDC149, DENND4C, LRIG2, CPEB4, FBXL5, CHMP2B, ARPC4, ELP3, PCM1, INTS10, KDM4C, MGAT1, CEP120, ANKRD28, SEC24A, RBM26, ERICH1, HSD17B4, UGGT2, CAPZA1, ABHD13, CRBN, SKIC3, DHRS12, CSRNP1, TTC1, WFS1, NHLRC3, ESD, RCL1, PJA2, MBNL2, RAP2A, ABHD18, DIS3, RERE, CNOT6, PCCA, SREK1IP1, ACAA1, IFT88, HTT, TNKS, ARHGEF3, AP3B1, SYNPO, DNAJC18, TDRD3, ERI1, ARFIP1, BNIP3L, SUGT1, WARS2, XPO4, DOCK9, UBL3, TBC1D9, CPEB2, ANO10, AK3, CCDC25, COMMD6, GPBP1, CDADC1, SUCLG2, MED7, RYBP, RABEP1, CCDC174, CDC42SE2, ZDHHC21, BRK1, CAMTA1, FYCO1, STX18, PPWD1, RASA1, DERL2, NDST1, PELO, IPO5, CNOT7, C8orf58, FBXO8, PRKCD, TRAPPC11, ATG7, GNPDA2, DIAPH1, HIGD2A, TMEM128, MPRIP, C9orf72, NCBP3, GATB, XPC, ITM2B, PWWP2A, CAAP1, NEIL2, SLC9D1, STIM2, MTMR9, UBAC2, PAN3, SLC25A46, ANKFY1, LHFPL2, CDC37L1, MAN2B2, FEM1C, MITF, INPP5K, ZC3H13, ANKRD10, CHMP7, CTTNBP2NL, LYSMD3, MMAA, PTEN, COG3, KLHL9, VWA8, METTL16, SNAPC3, BIVM, LCORL, MRPS31, RAPGEF2, DHDDS, MIPEP, ELF2, CCNH, ANKHD1-EIF4EBP3, SLC10A7, SUPT20H, ARL6IP5, RNF122, TRIM33, CUL4A, HEXB, ARIH2, SLC30A9, DCUN1D2, CCR2, CEPT1, CDKN2B, BCAS2, SH3RF1, TNIP1, FBXL17, UIMC1, KGD4, FCHO2, CFAP97, CREBRF, ANAPC4, CAST, SARAF, CLN5, KIF13B, ATP6V1B2, LRBA, SMARCA2, MTMR14, RHOA, DHX29, DMAC1, MAP4, AFF4, AZI2, SMIM20, ERBIN, REEP5, PHYKPL, TTI2, INTS9, TLR3, NDFIP1, PUM3, MAP2K4, BIN3, SLU7, SCO1, PPP2CB, RAB5A, KAT2B, ATP9B, IQSEC1, ABR, CD274, OBI1, GLT8D1, FXR2, MAPKAPK3, UFM1, MLLT3, CDKN2A, CANX, MLH1, ACOX3, C3orf38, MTMR6, NAF1, FNDC3A, WDR7, CTBP1, SPATA6L, ZCCHC4, SEPSECS, DNAJC3, DMXL1, SPCS3, PPP2R2A, MCPH1, ARHGAP10, EOGT, RBPJ, LNX2, PSIP1, MICU2, RFC1, CLK4, ERCC5, PARP4, IP6K1, DDX60L, ASAH1, PTK2B, PLGRKT, PDS5A, EDEM1, FOXP1, PHAX, CYP4V2, CNOT8, AP4B1, ARAP2, USP4, MRNIP, GDAP2, IFT74, ABHD14A, DPH1, CLASP2, FOCAD, IRF2, PDS5B, DCTN6, RNF6, GLRX, LAP3, ATAD1, ELAC2, ACADVL, LRCH1, NCOR1, CSDE1, ETFDH, FLCN, CISH, LEPROTL1

Column: Table_1.xlsx-OV_mut-Gene
Genes (6): TTN, CSMD3, MACF1, MUC16, USH2A, TP53

Column: Table_1.xlsx-OV_amp-Gene
Genes (1737): TAF12, CC2D2A, KCTD21, C1orf50, HSPBAP1, PRH1, ARL16, HID1, RPS6KA5, DBR1, NF2, PHYKPL, OSBPL1A, SLC45A4, PAFAH1B2, IFT46, URI1, TBCCD1, SERTAD3, MCM10, SEC62, CDKAL1, TASP1, PTP4A1, HNRNPAB, ARFGAP1, SDHC, VPS50, TGS1, SSR3, CAPZA1, RAP2A, EXT1, FGD4, CCDC121, HSPBP1, E2F6, KLHL12, ILF3, RAB2A, CCDC85C, PRCC, YAP1, ZNF431, MSTO1, POLH, EPC1, PVR, FOXJ3, RAD52, PABPC1, CENPC, CMTR1, DCAF16, RNFT1, DESI2, RFC4, ATP6V1E2, ZNF569, DHX57, ARMC1, ZNF571, PREP, ATP5F1C, CUL9, PBX4, CPNE1, TOPBP1, ZNF311, DCXR, TLCD5, GOLGA4, VPS54, CUL5, RCOR1, ZFP30, BORCS5, ADRM1, LARP4B, TRMT61B, ZNF791, ELMO2, YTHDF1, ZC3HC1, DUS4L, PABPC4, TRAPPC12, NUP155, MRFAP1, PARP1, THAP12, CRLS1, WDR26, THAP1, GATAD2A, ZFAT, SLC35B3, ARMC6, CEP89, CBX3, HECTD4, BCAS2, GPATCH1, APAF1, SAMD1, SLC37A3, CEP57, FOXK2, UBE2V1, CHMP4C, GOLPH3, LSM14A, SUGP1, SLC52A3, NOL9, ASB3, SF3B4, C1orf174, CBL, GNB2, JUND, PEX14, QRSL1, VDAC3, ZNF124, PKP4, ZNF519, EMSY, ELOVL1, ARMC8, ZNF490, SGPL1, MBNL2, RNF138, MAN1A2, HSP90AA1, NNT, MRTFB, HNRNPUL1, NDUFAF6, NOL4L, CEPT1, SNX4, C19orf44, LTAP1, ANKRD46, EXPH5, OSGIN2, MED29, ENY2, MOGS, NDUFB9, CLK2, STAU1, FRS3, IMPA2, ARNT, DPAGT1, DPY19L4, FIGNL1, TLK1, ANAPC7, IFT52, TTC23, VPS72, C1orf122, CCDC92, METTL23, BSCL2, UBE2V2, DNM1L, ATP5PD, GLO1, FKBP4, HPS3, ZBTB35, MED28, HADHA, TENT4A, EDEM2, ATP11B, DNAJB1, RPL7L1, CDK5RAP1, SWT1, SWSAP1, ZNF318, ERCC1, ZNF226, TFG, CBFA2T2, GATAD2B, CHLSN, MTFR1, PANX1, WIZ, CTPS1, APIP, RNF34, ANAPC5, DDX39A, DEK, ATG5, TPD52, EEF1E1, THNSL1, DNAAF9, PCIF1, SEC22A, PARP2, KIDINS220, DNAJB12, FYTTD1, TBCC, CARM1, ANKEF1, PARP11, CMAS, SAMTOR, ARPC1A, B3GALNT2, ATP5F1A, SMARCAL1, WDR35, AGK, CEBPZ, RPP14, TMCC1, CEP131, ACTR2, CAPN12, SMIM12, ATRN, RALGAPB, FAM193A, KRAS, PARD3, APLP2, KAT14, CCDC171, MEPCE, PCBP1, NOL7, SIPA1L3, FH, AASDHPPT, SPRTN, ZNF574, LMBRD2, IFT57, CNPY2, CAAP1, OMA1, LYPLA1, KIF5B, PTP4A2, RNF11, ACAP2, FAM53A, GCC1, TGIF1, AKIRIN1, UNK, PSIP1, PHC1, ZNF177, RFC2, WDR45B, AP4M1, CS, STX6, ABCF3, ESYT1, WDSUB1, CCDC82, GTF2E1, ASXL1, PNPLA8, DTX2, EPS15, BORCS8, BSDC1, PTPN1, SENP6, MYNN, MPHOSPH10, SCLY, ARFGEF1, ARHGEF12, CYC1, PDIA4, C1orf216, TRAPPC8, ARHGEF1, MED13, PPM1B, RECQL5, CLPTM1L, REXO2, COA4, RMDN1, GORAB, CEP57L1, ZNF333, RPL14, CEP170B, MRPL15, EHBP1, ATP13A1, ZNF678, IPO9, DAXX, ATP2C1, EVI5L, PIGM, ZNF527, MANEA, ACOT13, INTS15, LMBR1, RAB8A, PPIF, UBAP2L, SMIM8, ZNF148, LPGAT1, ARL4A, TAF4, NDOR1, ABCC10, MAPRE1, ZNF567, PLEKHA3, FARSA, MTBP, CLYBL, PPIE, IRF2BP2, APH1A, UBAP1, ZNF345, SC5D, PIK3R4, ARMC10, KAT6A, DDIAS, TMEM248, KCTD1, ERC1, ERGIC3, SINHCAF, DDTL, TRIM65, RAB35, DLD, MROH1, SNX33, SNX13, SH2D3A, ZFP82, PARS2, YWHAE, ARL6IP6, POGK, FBXO17, MNMIP1, ATF2, PDRG1, ASAP1, PPP4R3B, MRGBP, RIOK1, ALKBH8, RAB1B, PIK3R2, RIPK2, DOP1A, CCNE1, ALG8, ATAD2B, SELENOI, PTPN2, TIMCC, SLC25A19, ZNF444, SRP68, EPCAM, SF3B1, PTK2, IARS2, SEPHS1, CIT, DUSP16, PPP1R2, BPHL, CPNE3, ZNF664, NUP153, ATG4C, TRIM45, DNAJC3, DCPS, PRKRA, RDX, GGCT, FAM219A, CDC5L, WDCP, ZNF562, UMPS, FAM174B, EID2B, DHX35, BTG3, ZNF33A, ZNF134, ABHD4, ZKSCAN3, DSG2, MIGA1, COLGALT1, SIN3B, UPF1, ZC3HAV1L, EIF2S2, AKT2, RRP36, COG2, HEBP1, PDE8A, C2CD3, MRPS10, ARF1, PDP1, MTRES1, RHPN2, UBTD2, BKGD, RNPEP, DBNL, APEX1, PSMA5, MMS22L, AKAP9, TM2D1, ILRUN, HDAC1, RPN1, POP4, MTNAP1, GNAI3, PSEN2, LIN9, YOD1, FOXRED1, HTT, ZNF496, ENPP4, CEBPG, ATR, CHCHD3, COPS7A, TBC1D23, NADK2, ACTG1, CHEK1, ADPRS, NTPCR, TRIM27, STK38L, SYS1, DERA, TBL1XR1, ORC4, DDX10, PRKAA1, CDK2, YTHDF3, GLCCI1, TECPR2, PPIH, NFIB, SEPTIN9, EIF3G, MAL2, ABT1, RHBDD2, ZNF30, FRS2, ARGLU1, SNRNP40, TRMT1L, RDH14, SUPT3H, ZNF266, IQCC, TARS2, CAMK2G, CASP4, OPA1, TMEM135, COG5, DNAJB11, FARS2, GPATCH11, ZNF91, DDR1, PNPT1, C9orf72, CUL1, RPTOR, EGLN1, ABCF2, CAT, LYRM4, E2F3, AGO3, TP53BP2, DSCC1, UTP3, GPD1L, BLZF1, PDIA6, CRNKL1, ESRP1, CLK4, PEDS1, RABAC1, MPV17L2, QTRT1, WASHC5, MARK3, RIC1, ARID2, SERP1, DHTKD1, EXOC4, SLC35F2, WDR83OS, ECI2, DNAJC13, VAMP3, PGS1, UBE2E3, BIRC6, RNF26, C1orf210, GCLC, ATG4D, PLEKHG6, BAIAP2, SOCS5, LUC7L2, ABHD13, GALT, C15orf40, MRNIP, CREBL2, DOCK7, MAU2, ABI1, BCL9L, TRAPPC10, ZNF100, MRPL47, MVB12A, ZNF572, EIF2B4, DTNBP1, RSF1, WDR5B, ARHGAP12, NUDT2, ZBTB9, HAUS8, ILKAP, KDM1B, EBAG9, AKAP8, MED10, FANCE, GET3, LSS, KLHL25, STK4, CAMSAP3, KDELR2, USP36, ITGB1BP1, KLHL42, ACADM, C14orf119, EPN1, DNAJC11, FXR1, BIRC2, ATOSB, AZIN1, ARL6IP4, LRPPRC, KEAP1, H6PD, BLOC1S3, DEDD, ZBTB11, ZBED11, GRK6, ARL5A, COPB2, PIGC, TRRAP, LTBR, TMEM9, RNF169, SRPK2, ENTREP3, NSUN2, ATG2B, LPAR2, PPCS, NPHP4, EEFSEC, NAT10, PNPLA6, RIPK1, ROCK2, UHRF2, BCKDHB, GDPGP1, TAF3, OXR1, TARS1, ZNF44, DVL3, TP53RK, FLOT2, KXD1, LYSMD1, ALKBH6, TIPRL, MRPS18B, CNPY3, ARL14EP, SMIM7, ALG6, ANKMY2, ATP13A3, ZNF573, LDHB, UBQLN4, RNF220, POLB, PSMB2, ZXDC, DYRK4, C5orf22, WDR4, GFM1, HAX1, NAXD, FES, TSNAX, CENPO, FBXL12, CACYBP, INTS7, AK2, MCM3AP, WAC, USP25, FASTKD1, ZNF181, NDUFS2, ZNF564, SENP2, SLC33A1, PLCG1, CTNNBIP1, RNF187, NSUN6, ATP5MG, PRELID3B, NARF, GORASP2, KPNA1, KAT6B, GRINA, CEP70, PMF1, MYO6, TOR1AIP1, UBA5, SMIM13, GAB2, RUVBL1, ARFGEF2, PSMB4, LRP6, BTF3L4, PATJ, NDRG1, SLX9, HAUS5, CLPTM1, TMEM234, HYOU1, C2orf42, MCOLN1, KLHL27, RRP15, GPATCH2, EXOG, PRKAG2, VPS45, KMT2B, IDH3B, SMC6, RMP64, EPS15L1, CRTC3, ACBD5, GMPS, MCM8, NUDCD1, BACE1, RAD1, ZNF780A, ICE1, OTULIN, ANKRD42, CTTN, IER2, RIT1, RB1CC1, DAP3, ZFP28, MARCHF6, NCKAP1, FDX2, BRF1, IKZF4, DSP, DNAJC16, SRSF6, ZBTB8A, ANKRD16, CHRAC1, ZNF493, CCT5, ECSIT, TBCEL, KIF13A, RSBN1L, CENPS, BTBD3, LYSMD4, CANX, STAM, ZNF136, SDCCAG8, GRB2, LAPTM4B, KLHL26, FAM220A, C6orf136, CNOT2, FBXO9, RAE1, ASB1, MYCBP, SIVA1, AMZ2, ZNF699, RIGI, B4GALT2, ADSS2, PACC1, KIAA2013, CRTC1, COMMD2, WDR62, CCHCR1, COPA, GPI, CINP, LMTK2, CCT4, CC2D1A, BAZ1B, B4GALT3, CD59, XRN2, PSMC4, CTBP2, TSSK6, CPSF3, ZNF558, COPG1, ACBD3, CATSPERG, DBT, SLC35E1, TRAPPC9, ITPA, NDRG3, KDM4A, AAMDC, CCDC124, LSR, NSUN5, MED30, PARP8, UCHL5, ISG20L2, WDR1, UACA, RAD21, AAR2, IPO8, B4GALT1, WRNIP1, ACOX1, RAB11B, ARMC2, DSTYK, TBCE, TOP1, IBTK, BRME1, HMGN3, CEP63, DDX47, GARRE1, UBE3C, ZNF800, DYNC2LI1, NOA1, NR2F6, CRCP, RMC1, GALNT11, CYRIB, TXLNA, ZFP14, BET1, ADSS1, TTI1, QTGAL, SELENOT, AGPAT1, SYPL1, CACNA1A, RCOR3, NIPAL2, NDUFB7, PTRH2, SPSB2, ORC5, ODR4, PEX11A, ASF1B, EGLN2, ELOC, ATPAF1, GET4, NECAP1, COQ8B, RSRC1, SCP2, AK3, CAP1, CHORDC1, INSR, POMGNT1, POLR3A, ERGIC1, AEN, RIMOC1, ECHS1, MTF1, FAM221A, SLC25A32, AIRIM, ILF2, RANBP6, EHMT1, TRA2B, GALNT1, ZBTB38, BAG5, ZNF708, CD2AP, TSLIG3A, POLG2, PUM3, BCKDHA, CANT1, CASP2, SAMD8, SF3B2, PSMC2, DHX36, REPIN1, DNAJC21, PPP6R3, BRMS1, NOL10, DNAJB6, SUPT5H, ZNF790, CAPZA2, MTERF1, THEM6, IGHMBP2, LCLAT1, ERLIN2, C6orf89, YBX3, GMCL1, RAB6A, ELOF1, HNRNPA3, PDSS2, KPNA6, ABHD10, PLOD3, BCL7B, KIAA0319L, H3-3B, CIB1, FASTKD5, ARCN1, ASB7, BABAM2, MTMR12, TRIM38, ARHGEF11, TMEM65, DNTTIP1, IFT80, FAM20B, ZNF420, GINS4, WDPCP, EMC2, BTBD1, CTNNBL1, CSNK2A1, CABLES2, AP1M1, AEBP2, CTXN1, BRD4, KIF24, ZNF43, NIPBL, TNIP2, TSEN15, GEMIN7, ZNF623, IDI1, PI4KB, MTPAP, CFAP68, FBXL14, HMCES, DSN1, ARHGEF7, TNPO3, MPC2, CCT3, INTS13, SNRPB, ZNF277, CDKN2A, AFMID, UVSSA, MTHFD2L, TAF4B, ELL, MRPL44, PUS7, EML2, DERL1, CASP9, SLC25A13, AHCYL1, SRP9, CFAP410, CEP295, TSNARE1, CAD, C19orf12, AP4B1, DLGAP4, GOLT1B, MYL12A, DCK, MRPL13, RLF, TMEM39B, FSAF1, MGME1, CCDC50, PHC3, RCL1, SEC23B, POLR2K, ASNSD1, RNF114, MTX2, ANKRD10, UBE2R2, TUBB, SLC4A1AP, ATF6, HIBCH, LSM14B, CCNC, GRPEL1, BAG4, RHNO1, MYO9B, CLTC, DNAAF11, AGPAT3, GMEB2, AK9, PCED1A, PLAGL2, ZNF121, FOXK1, ANAPC11, CSPP1, PHF1, DCAF17, NDUFA13, AKIRIN2, DDRGK1, NUP35, FAAP100, BOD1L1, AGTRAP, SLC35A3, DCUN1D1, ZNF107, TMED1, TCFL5, UBXN2B, PTDSS1, PGLS, GTPBP3, BCCIP, DNAJC19, PSMD4, SERTAD1, ARL8A, COA1, PLEKHA2, DOCK6, PRPF3, YY1AP1, DMAC2, HDHD2, ANGEL2, PLEKHF2, NBAS, ERMP1, SNRNP27, RRS1, THAP10, FKBP1A, RAD51B, EML4, FBXL4, CASP8AP2, VPS33B, OSBPL11, ZFP69, CDC37, EIF3K, CUL7, DNAJC10, BPTF, ANKRD17, BBS9, DDX20, AGBL5, SNX19, HIKESHI, MAP1S, TMEM237, ZFP64, TRIR, SPATA6L, COX20, WDR70, ABHD8, PIP5K1A, ST7L, ELAVL1, KIF1B, DCUN1D5, ESCO1, MTERF3, CDC42BPB, ZNRF2, AGO1, KIF16B, TEAD4, SMYD3, PRCP, IQCE, CPOX, AIMP2, MTG2, SYNGR2, VAPB, HDDC3, RFX1, G3BP2, WBP2, POT1, UCP2, LRATD2, RNF7, MRPL3, RNF19A, ACTMAP, UBE2F, MTDH, THADA, PRR4, NFS1, ZKSCAN4, DCAF7, NDUFAF7, ZNF846, CDK16, GRHL2, RNGTT, GZF1, TARBP1, NARS2, UROD, ARL5B, SMU1, HELZ, COX6C, THEM4, DNMT3A, ZNF799, ZNF507, USO1, AKT1, OSBPL2, CAMSAP2, ATP6V1A, HNRNPC, QTRT2, SCAMP3, SLC20A2, CAND1, ZNF260, FADD, EIF5, DNASE2, RAB5B, NKAPD1, C19orf53, PRKCQ, RPL39L, ZNF317, PCCB, ZNF709, CEP19, DECR1, ADIPOR2, DPY19L3, MPLKIP, TOMM40, C11orf24, PIK3CB, FDX1, VPS8, FLAD1, KRIT1, ANKRD12, NDUFAF5, MPZL2, CPLANE2, RO60, PRIM2, CHTOP, GTPBP4, ANLN, GRAMD1A, ABCB8, PPP2R5C, ZBTB41, C1GALT1, HSP90AB1, BIVM, AP3M2, CEP95, MBNL1, IFT172, SNRPB2, ARID4B, CDV3, ANKIB1, RNF121, PLCB1, GTPBP8, GPBP1L1, PRPF18, ZNF599, ATAD2, AFG1L, PITRM1, AP1M2, FASTK, NSUN3, ANKRD13D, TMEM161A, ZNF224, BPNT2, RYK, ANKRD13C, UTP25, MCMDC2, EIF2B3, USP6NL, MXD3, SPIDR, SIK2, SLC25A26, ACO1, SNX27, NTAQ1, B4GALT4, BPNT1, OARD1, AHCTF1, ZNF235, ACTR3B, ATAT1, STX5, PPP1R21, MAP4K3, CCNL1, C1orf74, ANKS1A, PIK3CA, OCEL1, PLGRKT, PCNX2, VIRMA, DDX27, EOLA1, BRK1, TAF2, CLCN6, CDC123, KBTBD3, FAM91A1, GRK4, KPNA4, DDX56, RRAGA, MTCH1, AKAP8L, EFR3A, POLD3, CHST12, COP1, ACER3, LETM1, ANKRD27, TASOR2, RAP1B, CREB3L4, PPP1R13B, SMG9, ZMIZ2, AGPAT2, VCPIP1, IKBKB, LSM4, ZNF112, GOLPH3L, MKLN1, TMEM183A, KIF3B, PIGU, HDGFL3, PPP6R1, MANBAL, ZNF383, FASTKD3, CDS2, ZNF559, BRF2, ACAA1, ALG9, FOCAD, BAIAP2L1, ZNF184, SMCHD1, ELK4, TMEM167B, CCM2, TOMM34, TTC4, KIAA0232, JAK2, ENOSF1, SLC35D4, PHTF2, FAAP24, STK3, ALKBH4, NSD2, FBXO28, METTL13, FKBP9, PDCD10, CYTH1, MRPS28, ATP6V1H, MAPKAPK2, PAXIP1, ZNF546, ACAD8, DNAJC27, MTIF2, TRMT13, CYREN, CUL4A, DYRK1B, PROSER3, TM9SF4, LRFN3, UQCRFS1, SLC12A9, CBLC, SMG7, APMAP, SUB1, TGIF2, YJU2B, NDUFA9, GGA3, PNO1, DONSON, ANKRD49, STAMBP, CAMTA1, MAML2, BRIX1, CDK2AP2, CDC73, C5orf34, IMPACT, APPBP2, ADPGK, RBBP4, ZNF282, FGFR1OP2, ACIN1, GID8, ACVR1B, CEP350, SRXN1, LIMK2, PLEKHA8, RNF8, SEL1L, SQLE, ZMYM4, ACTL6A, LRRC1, ZNF875, ANKZF1, DNAJC2, EIF3E, CPT2, ATP2A2, CDCA4, DTNB, C8orf76, CLNS1A, HACL2, RAB22A, EXO5, CIRSR, GRSF1, CADM4, LIPT2, EIF3H, NHSL3, LYAR, ZNF426, ABCF1, MCUR1, FLVCR1, OSER1, PPP3R1, ADIPOR1, ACADSB, NFYA, TIGAR, ATN1, TERF1, SKA2, ARHGEF16, DBF4, PEF1, SAYSD1, PAAF1, SLC12A7, STAU2, NSMCE2, TEPSIN, SUCO, RAB18, CERS2, PPP1CB, NSD3, STRAP, CNST, MIB1, EIF1B, MAPK1, MALSU1, MSH2, DEDD2, SPCS2, BANF1, ANO7, ITCH, YWHAZ, RILPL1, PPAN, FBXO45, POR, RAB3D, SPICE1, GK5, ZNF441, MCM3, PLEKHA5, TGDS, SIRAL1, DENND4C, ENDOD1, PRKAR1A, ANXA7, MED21, TEX30, ATP6V0E1, MARCHF7, RITA1, SLC44A2, AARS2, TMEM230, DCAF12, PIGT, MRPS26, SHLD1, NFRKB, NANP, FCHSD2, DGLUCY, RIOX2, NFYC, HLTF, C19orf47, CNOT4, PDCD5, EDEM3, ZNF354B, MIMS1, OSBPL9, ZNF133, DMTF1, ADI1, ADCK2, MBD4, TMEM123, TFDP1, TTC27, STK35, HIBADH, ANKRD26, MYO9A, PSMF1, NADSYN1, DMAC1, CCT6A, POLR1F, UPF2, TPGS2, RBIS, MRPL55, EMG1, ASCC1, ZNF12, KANK2, MTA3, ZNF302, ERGIC2, MAVS, HUS1, ACOX3, COPS8, DAP, SLC25A44, NUP133, EBNA1BP2, TFDP2, CYB5R5, UNC45A, FBXO27, MEMO1, BCAS3, PHF20, ZNF706, NBN, CC2D1B, AZI2, UBE2Q1, NECTIN2, CLTA, MARCHF2, CNOT10, POFUT1, ECH1, ZMYM6, SDHAF1, VDAC2, RPN2, ETAA1, OTUD6B, QSER1, AFTPH, JARID2, TMEM209, GEN1, HOOK3, DIDO1, TEDC1, BZW1, ACTR5, TTC39C, NAPEPLD, TIMM29, SNRPE, RUSC1, PRXL2A, SETDB1, STYXL1, FAM217B, MSL2, SCNN1A, CD320, CYB561, VPS16, UQCC2, ASTE1, CAPRIN1, PEX13, ADD1, PRDX2, ACBD6, RCHY1, ACAT1, ATP5PF, NCOA5, ARHGAP32, DNMT1, RYR1, FYRD1, ARHGEF18, RNF41, RNF4, LACTB2, ZNF382, C12orf60, TPP2, LAPTM4A, RAB11FIP1, GATD3, ZSCAN16, KRABD3, ZNF146, SMARCA4, RAB12, UBN2, ING3, EIF4A3, COPG2, C11orf68, BRD2, ENSA, AVL9, OGFOD3, AGO2, TRIQK, BTBD9, FAM8A1, CDYL, SNRNP48, ING4, ATG3, USF1, MAGEF1, FAM32A, AP3S2, SLC25A36, HEATR1, ARMC7, RARS1, ECT2, TRIT1, AP2M1, SAMD12, DZANK1, ACOT8, DCAF15, SDE2, TECR, CHD6, MARS2, MCU, FANCG, PIGF, GPR108, SPECC1L, DCAF13, CLDN12, SLX4IP, PLEKHF1, PMS2, BYSL, SMIM19, ADNP, NCSTN, MRPL14, GNA12, KDM5B, MED17, RAB40B, TAF8, ZNF442, MINDY3, MRPL9, GSK3B, PPT1, RAB28, NABP2, PPP1R15B, ASCC3, CENPQ, PAK1IP1, FBXW9, PPME1, C18orf21, GOLGA7, HGH1, ADAM17, INPP5B, CXADR, TSLIG3C, TIMM17A, AFG3L2, APTX, SSR2, PRPF38B, TMEM267, TWF1, ASH2L, FBXL18, ANAPC15, CWC22, TMEM147, ADISSP, PA2G4, TYW1, MTO1, NFIX, TAF5L, POGZ, ARIH1, HACE1, H3-3A, ACAD9, RAB3IP, UBA2, JMJD4, UBALD2, ACTN4, LRCH3, MLLT10, RBMS1, CBLL1, BRPF3, DUS3L, PRPSAP1, PTPRA, CEP68, TMEM41A, NRBP2, RIDA, ZNF823, NUDT3, IPO5, NUP205, MBOAT2, GPAT4, ZNF780B, PEPD, RAD23A, LSG1, AGL, INPPL1, ATP6V1C1, PPP1R12C, WDR75, HOOK1, CHCHD7, SCRN1, ATP5PB, SLC35F6, AP3M1, M6PR, AGAP1
